Paper: PMC4380654
Gene lists read by software from the paper's tables and supplementary files (Rummagene). Names were converted to human gene symbols, whatever the organism studied; row order is not kept.

Column: v1.xml-Table_2-Unnamed_0; v1.xml-Table_3-Unnamed_0
Genes (11): HAAO NPY MME HTR1B ASCL2 CDH13 ADCYAP1 RASSF1 HOXA9 GTF2A1 HS3ST2
